Paper: PMC9939626
Source: Rummagene, which extracts columns of genes from supplementary tables. Genes are given as human symbols even where the study used another organism, and not in the table's order.

Column: DataSheet_1.docx-0-For_Taqman
Caption: Expression Master Mix (Thermo-Fisher Scientific). The primer pairs used for qPCR are listed in **Table S1**  Click here for additional data file
Genes (5): ACTB, HK1, INHBA, MYC, SLC2A1
